Paper: PMC11091633
Source: Rummagene, which extracts columns of genes from supplementary tables. Genes are given as human symbols even where the study used another organism, and not in the table's order.

Column: jpd-14-jpd230176.nxml-Table1-Gene
Genes (9): TEF, ZC3H7B, CHADL, ASXL3, PCLO, L3MBTL2, EP300, RBMS1, RANGAP1

Column: jpd-14-jpd230176-s002.xlsx-2_MAGMA_results-Supplementary_Table_2_Statistically_significant_MAGMA_results_for_PD_and_Depression; jpd-14-jpd230176-s002.xlsx-2_MAGMA_results-Unnamed_9
Genes (44): ITGB6, TEF, INO80D, CELF2, EP300, ACO2, CACNA2D1, RBMS1, PLA2R1, RAI1, RANGAP1, SPATA19, POLR3H, SREBF1, SLC25A17, RBX1, ASXL3, MYO15A, XPNPEP3, USP15, RABGEF1, BAZ2B, ZC3H7B, TAL1, IGSF9B, CCDC134, TOM1L2, MEI1, KLF7, SBDS, LLGL1, TOB2, CAMK1D, ZNF608, L3MBTL2, PCLO, NOL4, CHADL, RERE, TAFA2, AKT3, KCTD7, DRG2, TMEM248
